Paper: PMC6981491
Source: Rummagene, which extracts columns of genes from supplementary tables. Genes are given as human symbols even where the study used another organism, and not in the table's order.

Column: ijms-21-00119.nxml--SLC
Caption: number, inheritance, and main clinical manifestations of these inherited metabolic diseases are summarized in **Table 2**  Amino acid transporters with associated inherited metabolic disease: name of the amino acid transporter, gene/locus, location, phenotype MIM number, inheritance, and main clinical manifestationsSLC1A1SLC1A2SLC1A3SLC1A4SLC3A1SLC6A5SLC6A6SLC6A9SLC6A17SLC6A19SLC6A20SLC7A2SLC7A7SLC7A9SLC7A14SLC17A8SLC25A12SLC25A13SLC25A15SLC25A22SLC36A2SLC38A8SLC66A4 (CTNS)
Genes (60): SLC3A1, SLC6A7, SLC16A10, SLC7A3, SLC7A6, SLC1A4, SLC25A13, SLC17A7, SLC17A8, SLC38A8, SLC6A17, SLC43A2, SLC6A9, SLC38A7, SLC1A6, SLC25A15, SLC7A11, SLC38A2, SLC36A1, SLC32A1, SLC7A5, SLC7A1, SLC1A2, SLC7A13, SLC36A2, SLC38A4, SLC43A1, SLC25A18, SLC38A1, SLC6A20, SLC25A2, SLC6A14, SLC7A10, SLC38A9, SLC38A10, SLC6A15, SLC1A3, SLC7A4, SLC36A3, SLC7A7, SLC3A2, SLC1A5, SLC7A8, SLC38A5, SLC1A7, SLC38A3, SLC6A5, SLC25A22, SLC7A14, SLC7A9, SLC17A6, SLC6A18, CTNS, SLC1A1, SLC36A4, SLC25A12, SLC6A6, SLC25A29, SLC6A19, SLC7A2

Column: ijms-21-00119.nxml--Amino_Acid_Transporter
Genes (14): GIT2, SLC6A17, SIT1, SLC1A4, ORC1, SLC17A8, SLC38A8, SLC6A6, SLC7A14, CTNS, SLC36A2, SLC1A3, SLC1A1, SLC1A2
